Paper: PMC9513945
Gene lists read by software from the paper's tables and supplementary files (Rummagene). Names were converted to human gene symbols, whatever the organism studied; row order is not kept.

Column: 12935_2022_2698_MOESM2_ESM.xlsx-Table_S3-Unnamed_7; 12935_2022_2698_MOESM2_ESM.xlsx-Table_S4-Unnamed_4
Caption: of TMSB10 knockdown (shRNA) and the corresponding scramble control (shNC) were cloned into the GV11**2**  Additional file 2: Table S1. Genes signaficantly correlated with TMSB10 in CGGA glioma dataset. Table S2. Joint analysis of the differentially expressed mRNAs and proteins between TMSB10 high GBM group versus low GBM group. Table S3. Differentially phosphorylated proteins in TMSB10 high expression GBM samples versus low expression. Table S4. Joint analysis of the differentially expressed protein and protein phosphorylation between TMSB10 high GBM group versus low GBM group. Table S5. Differentially acylatedd proteins in TMSB10 high expression GBM samples versus low expression. Table S6. Joint analysis of the differentially expressed protein and protein acylation between TMSB10 high GBM group versus low GBM group. Table S7. Genes signaficantly correlated with TMSB10 in Qilu dataset. Table S8. Drugs significantly associated with TMSB10. Table S9. Sequences for siRNAs, shRNAs and primers for qRT-PCR
Genes (849): CEP192 EVI2B SOX2 SLF2 PSME3 PTBP1 ADGRL1 ARVCF NDRG1 SH3BP1 NFKB2 FYB1 TBC1D1 RPL17 DOCK5 CHMP4B CD163 DNAJB1 EMD MAP3K20 SPARCL1 PTK2 MYO10 RFTN1 TMEM45A IGF2R RIPK3 LPIN2 SLC26A2 FUCA2 NCF1 INPP5F ARID1A SNX3 CEP55 TICAM2 ADD1 GRAMD2B RELB KCMF1 RGS12 TP53BP1 SCFD1 RPS6KA1 EHBP1L1 ADCY8 SPP2 RPS6KA3 DBNDD1 HDAC5 HPS5 PARP4 NRP1 SH3PXD2A SKAP2 RCSD1 VCL MYO1G GASK1B IGFBP2 SNTA1 CTNND2 PRKCE SYNPO2 MRTFA SLA CEBPD FMN2 CDC42EP4 IQGAP1 WDR55 RSF1 FAM110B CNOT12 BTBD8 ZBTB47 SASH1 PPFIA1 CAVIN3 SLC1A3 GPAT3 ZDHHC2 FGF12 MAP4K4 STOML2 SYNJ1 SALL2 KIAA1671 CEP89 CAP1 RPL18A SLC38A10 HIVEP3 SCYL2 RAB6A OTUD7B CAMSAP1 ILDR2 PPP1R18 ZNF358 CKAP4 PI4K2B SPTBN1 LCP1 APBA2 DTX3L TUT7 OLIG2 DAB2 GPR34 EGFR DFFA PFN1 SLC4A7 COBLL1 IL10RB SRRM2 EEA1 LILRB2 GALNT2 LSP1 LPP GLE1 NFATC4 TRAPPC14 ITPR3 SH3GLB2 NOP2 PLEKHA2 ULK1 ELF4 SPP1 CCDC88B DLGAP2 MTHFD1 VSIR NAMPT SOX8 EIF4H TTC39B GLIS3 GOLM1 RBM14 CAPZA2 GUCY1A2 AHCYL1 NUCKS1 CDC42BPB DCBLD2 BTK NBAS ZNF800 WDR20 ITGA5 LILRB4 CCDC6 SCD CTTNBP2NL SLC39A10 SH3KBP1 HEATR5B KCND3 PITPNC1 ARHGEF2 UFL1 MEF2A BRD3 TOP2B HYOU1 MAP3K4 SEC16A GAPT PTBP3 TRIP10 PEBP1 RBM22 WBP1L PTPN6 TPCN1 PALLD SYAP1 KIDINS220 DDX21 RRM2B LIMK2 CAV1 MAP4 MPRIP FGFR3 SYNC AGAP2 RAB27A NCOR2 FHL1 DOCK2 ZNF219 CHD4 DENND5B TRPC6 PPM1E HCLS1 DCP1A NCAM1 FTSJ3 GOLGA2 CERS2 MCF2L DCAF10 POU3F2 FILIP1L EEF1B2 ARID4B PLEKHA3 BICD1 NHSL2 PRKDC LCP2 KCNIP3 COL16A1 IFIT3 TAX1BP3 TGFBR1 WDR26 GLCCI1 BCL3 C2CD4C FCGR1A NCF4 VAV3 ALB XRN2 SPECC1 FAM169A SNX1 CCDC28B BASP1 ZCCHC8 FAM114A1 ANXA1 SLC12A7 KIAA1549L FSTL1 TPM4 CRACR2A MXRA7 SAMHD1 LLGL1 RALGAPA2 RETREG3 PSTPIP1 TBC1D2B MATR3 MICALL1 SYNPO CNNM3 FERMT3 TCEA1 CNR1 LMO7 MAGED4 CREBBP SPATA6 NUCB1 PDIA4 NHSL1 PCDH17 MLC1 CIZ1 ARFIP1 FLNA GRAP2 GPRC5A MRC2 TBC1D10B INPP5D ACIN1 STARD3NL DTNBP1 TMF1 CRYBG3 CTTNBP2 BCAP31 TTR NDRG2 RAB3IL1 ATN1 DSG2 RPS2 USP2 WRAP53 PRRC2B DENND3 AKAP12 AKAP13 FBLN1 WDR75 ERO1A HABP4 PRKAR1B F13A1 PHF2 SCAMP3 FYN EIF3A CLU FKBP15 MYO18A DPYSL3 NRCAM RHBDF2 PFKFB2 SNAP23 CAPZA1 ZNF185 IARS1 HDGFL2 AFTPH BRPF1 HNRNPU SCAF1 PNMA8A NOPCHAP1 ECM2 PKN2 TNFAIP3 OVCA2 ZNF711 FOSL2 SHC1 HSPB1 TACC3 TMCC3 OXSR1 ERRFI1 CMTM4 CD248 DOK3 MAGED2 MNDA MAGI3 SALL3 SPATS2L GJA1 PLCD3 MAP1B PDLIM7 TNFAIP2 PLEC RPAP3 TJP1 NEK4 ARFGAP2 EDNRB HDAC7 RAB11FIP1 NOL8 SEC63 SLC1A5 KIF5C ARHGAP32 SMCR8 SIPA1 PRR36 LMNB1 UBA1 SLC1A2 CDS2 FAM174C SLC4A4 PCDH7 ARHGAP15 FHOD1 NFIX CAPS SSR3 FRY PDZD2 TBC1D16 DPP9 ATOSB BLTP1 SOX9 CPD SNTB1 IVNS1ABP MTCL1 OPHN1 EIF2S2 ELF1 EIF3M SLC27A3 SVIL USP54 CARD11 IKZF1 H4C15 CBX3 TGM2 LTB4R BICC1 ITPRID2 VAV2 SERPINC1 TGFB1I1 IGFBP3 FLNC MINK1 PML GFPT2 NRDC CLIC1 DTNB CDK12 NEO1 PIEZO1 CDC26 LMNA CYTIP WBP4 PHLDB2 C1orf21 ARHGAP35 ARHGAP9 NPAS3 TSC22D4 LTBP1 JAKMIP2 PTK2B CFL1 CCDC77 ANXA2 THEMIS2 APC2 MRTFB PTPN12 INTS1 FARP1 WARS1 ANK2 CRTC1 HEPACAM RABEP2 FNBP1L ZC3H11A SATB2 MTFR1L AHNAK SPICE1 GBF1 TPD52L2 NFIL3 NFATC2 ADGRB1 CD276 HNRNPUL2 TRIM47 CBFB VPS13C C3AR1 ARMCX3 TMEM63A MGRN1 MSL3 APC TRPM2 ZNF395 WASF2 REEP4 SCRIB TSC1 SLC41A3 LRCH4 ADCY2 UBASH3B MCM3 FRS2 RELCH TNR PPP1R1B PLEKHG5 BAIAP2L1 CLCN7 SPAG9 CRIP1 TLN1 UBXN2B SYNGAP1 EPB41L3 TRA2B HK2 NIBAN1 MECOM CALCOCO2 AQP4 SLC6A11 CNPY2 NES DCLK1 NR3C2 CAVIN1 PPP1R12A TNIK BCL10 LARP4B USP14 SOX6 PRAG1 ANO6 EIF2AK4 EPN2 XYLB NHS ARNT2 BRMS1 PDE7A TRIM22 NFIA RALY NAV1 TBC1D23 LAMB1 YBX3 TNS3 ARAF HP1BP3 SLAIN2 GAB1 PSD2 SGIP1 MSN SRSF10 CEP170B LRRC47 LRCH1 ELMO2 S100A11 VIM INF2 LRP4 RCOR1 ADD3 RIPK1 SEC24D PDCD4 SLC4A10 TTC7A MAP2 ARHGAP45 ITGA3 NBEAL2 ADGRB2 MAN1C1 GPM6A CASKIN1 SND1 PSMB10 VCAN KTN1 TEX2 CACHD1 NR2F1 PHF3 RFX4 ZNF827 ZC3H13 SHANK3 PRRC2A PDLIM3 BIRC6 TNC NOP58 USP9X BAZ1B OPTN VTN SQSTM1 PSMD2 EHBP1 FN1 SPOCK2 HS1BP3 RNF180 CLIP1 BLOC1S5 ID4 NCF2 EPS15 MICAL2 KCND2 RIN1 ZNF521 APOE ARHGAP29 CFI FETUB GPR84 FLNB MAP3K3 CLIP2 CLDN23 PTPN1 PACSIN2 KIFAP3 PRKAR1A PRPF38B RPA2 AMER2 MSR1 CDR2L ATXN2L ATP11C ABCA1 NAIP RAPGEF2 GTF2F1 NUFIP2 ZYX TCF7L2 MARCKS RGS3 CLDN5 STARD13 PTPRC EEPD1 LMAN1 CLASP2 ITSN2 MAPT CHD3 DENND1C CKAP5 TMEM94 RTN1 ARHGAP17 TAX1BP1 ALS2 PTPN7 VIPR2 C5AR1 MACF1 GYPC MAP3K8 PRPF40A BCL7C WDR43 CALD1 TANC1 DEF6 CIRBP PSD4 SP4 LIMCH1 PDLIM4 DACT3 SLC44A3 RAP1B RPL34 PXN CARHSP1 SNTB2 RAP1GAP AIF1 LUZP1 PPFIBP1 RAB3GAP1 FRMD8 MTSS1 ABLIM1 ZNRF2 EIF3G SOX5 PSIP1 MAPRE2 PHYHIPL ZFP36 PDLIM1 KANSL1 PLEKHH2 SMAP1 JUN RUNX2 CDR2 GOLGB1 NDC80 ABCF1 TGOLN2 TACC2 HSPA5 TAF7 RAI14 ADCYAP1R1 GOLGA3 TRIM16 GATAD2B CAST SH3D19 NUMA1 CBX8 SDC3 PACSIN1 ARHGAP24 FGA NIBAN2 GOLGA4 DLL3 VAMP8 IGFBP7 RUFY1 NFIB AMPD3 AGPAT4 DENND4C KIF21A CEBPB GPSM3 TNS1 SRRM1 GEM FOXO3 LRRFIP1 PRR12 PTS CADM2 NCOA5 PNPLA2 GFAP PALM CD2AP FCHO2 NCOA6 PCM1 CD44 LILRB3 SIPA1L3 OSBP SLC35E1 SOX13 SNX12 ARHGEF1 AHNAK2 EIF4G2 SOBP LRRN1 TCF4 CLASP1 NCK1 CFAP36 BIN2 FAM91A1 TNRC18 TPPP3 TAGLN ZFP36L1 PLEKHA4 THRAP3 ERF BSN SDF4 MYH9 ZFC3H1 SLC30A1 ADGRA1 TMEM179B SRGAP3 CALU GMIP LPIN3 MAP1A TCEAL3 SLC30A6 RNF34 SRSF6 ZBTB1 PDCD6IP TRIM32 HMGA1 FNDC3B U2SURP EIF4EBP1 PCMTD2 SYNJ2 STK3 FES DYSF SYN3 ARHGAP30 KSR1 PLXDC2 MICALL2 DOCK8 CLTA GPR108 GORASP2 TBC1D10C BCR ILF3 SLC2A1 SERPINA1 FMNL1 TNIP2 MARCKSL1 SH3GL2 MAPK3 SACK1H ADGRL3 PYGL MAPK12 KNG1 NFATC3 BMP2K GOLIM4 CTAGE15 FGD5 TJP2 MYLK MTDH SULF2 FAM53C CAV2 SHANK1 TCEAL5 IRF2BP1 ATM HDGFL3 ZBTB38 SAMSN1 LSM12 POLR3C ZMYM3 KLC4 SLC20A2 GRN ITGA4 PDS5B RIN2 SP100 FLI1 GOLGA5 MTCL2 MTSS2 TRA2A ZC3HAV1 ELF2 RPSA ARHGAP4 GRM5 IGF2BP1 PLEKHO2 PI4K2A

Column: 12935_2022_2698_MOESM2_ESM.xlsx-Table_S5-Unnamed_3
Genes (121): DYNC1H1 PCNA XRCC1 PGP GSTK1 EEF1G LMNA BRPF1 NUCLEOLIN SPTB FLNA UBE2E3 MEAF6 AQP4 TOP2B ID1 NFIA HADH FBXO22 STK39 EEF1A1 ALDH6A1 NUCKS1 RPS3A FASN RUNX1 TMSB10 TAGLN2 EPRS1 GTF2E1 TAGLN ACTR3 NAA50 NCOR2 PTGES3 MATR3 PSMA2 ALDOA IQGAP1 VIM KAT6B ACO2 ANXA1 GAPDH PFN1 GRB2 LCP1 PKM G6PD S100A10 RIDA MYLK SCIN EEF2 ILK MACF1 RAN CYBB LDHA H2BC3 SERPINB1 LMNB2 NAMPT H2BC18 STIP1 OSTF1 IDH2 LGALS1 CLIC4 EPB42 TPM4 TLN1 DPYD OLIG2 SNRNP70 FN1 HMGN4 ARHGDIB BLVRA HMGN5 MAP1B TPM2 HSP90AB1 IGLL5 OCIAD2 H2AX NANS PSMD12 PSMC4 PLS3 CMTR1 RELA AASS EEA1 CAP1 GLUD1 PDHX EIF4A1 AIMP2 ANXA2 RBP1 IMPDH2 CCT8 WDR1 TPP2 PGK1 PPAT MNDA MYH9 RPS27A H2BC5 LUM MAPRE1 APOA1 CAPZB RNASEL RTN4 FKBP1A SAT1 ARPC1B ANXA11

Column: 12935_2022_2698_MOESM2_ESM.xlsx-Table_S6-Unnamed_4
Genes (120): DPYD TMSB10 UBE2E3 GSTK1 SAT1 H2BC5 STIP1 ANXA2 PDHX CCT8 TAGLN PPAT APOA1 G6PD KAT6B NAA50 MEAF6 GAPDH TAGLN2 RAN SNRNP70 HMGN5 PCNA PSMA2 S100A10 TLN1 MAPRE1 NCOR2 ALDH6A1 VIM CAPZB AQP4 RPS27A H2BC18 STK39 PSMD12 FBXO22 LDHA IQGAP1 PGP WDR1 CMTR1 FN1 XRCC1 RTN4 CLIC4 NUCLEOLIN EIF4A1 LMNA LGALS1 LCP1 EEF1A1 SCIN NAMPT MNDA DYNC1H1 BLVRA TPM2 FKBP1A RIDA GTF2E1 PTGES3 EPRS1 EEF2 GRB2 PGK1 ACTR3 SERPINB1 HADH TPP2 PSMC4 BRPF1 NANS IGLL5 ILK RNASEL TOP2B LUM AASS MAP1B NFIA ANXA11 PLS3 CAP1 GLUD1 OCIAD2 OSTF1 PFN1 EEA1 H2BC3 ALDOA FASN RUNX1 FLNA AIMP2 NUCKS1 OLIG2 MATR3 HMGN4 IMPDH2 MYH9 ACO2 LMNB2 EEF1G HSP90AB1 PKM IDH2 EPB42 ANXA1 RPS3A MACF1 TPM4 ARPC1B RBP1 CYBB H2AX MYLK RELA SPTB ARHGDIB
